Source: Rummagene, which extracts columns of genes from supplementary tables. Genes are given as human symbols even where the study used another organism, and not in the table's order.

Genes (12): BTLA CD27 CD274 CD28 CD40 CD80 CD86 CTLA4 ICOS TNFRSF14 TNFRSF18 TNFSF18
Column: fimmu-14-1259423.nxml--Immune
Caption: and compared model estimates for slope (change over time) and intercept (study baseline value). **Table 2**  Estimates for intercept (study baseline value) and slope (hourly change) from hierarchical linear models of time trends of soluble immune checkpoints in blood plasma of polytrauma patients throughout follow-up and statistical evaluations after Bonferroni adjustmentIntercept (pg/mL)TIM-3CD27CD40HVEMGITRBTLACTLA-4PD-1GITRLCD80CD28CD86PD-L1TLR-2ICOSLAG-3

Paper: PMC10770833
